Paper: PMC3470558
Gene lists read by software from the paper's tables and supplementary files (Rummagene). Names were converted to human gene symbols, whatever the organism studied; row order is not kept.

Column: pone.0045506.s006.csv--Gene_Symbol
Caption: Tables S2 and **S3**  Differentially expressed genes selected in two-hit model at FDR< = 0.1. (CSV)  Click here for additional data file
Genes (656): AARSD1, AATF, ABCA3, ABCE1, ABCF2, ABHD14B, ABHD4, ACADM, ACO2, ACOX1, ACTG1, ACVR2B, ACVRL1, ADAMDEC1, ADD1, ADD3, ADGRA2, ADGRA3, ADGRL4, ADORA2B, ADRA1A, ADSS1, AEBP1, AEN, AGR3, AK3, AKIP1, AKR7A2, AKR7A3, ALDH1A1, ALDH3B1, ALDH6A1, ALDH9A1, AMACR, AMOTL2, ANAPC2, ANK3, ANKS1A, ANO10, ANP32B, ANTKMT, ANXA1, APCDD1, APLP2, APOC3, AQP1, ARG2, ARHGEF10, ARMC7, ARMCX4, ARMCX5, ART4, ASCC1, ASS1, ATF4, ATP13A2, ATP2C1, ATP6V1B2, ATP9B, BACH1, BACH2, BBLN, BBS2, BBS9, BCAM, BKGD, BLOC1S1, BLVRB, BMS1, BPHL, BPNT2, BSG, BTBD10, BTG3, BYSL, C6orf163, CADM1, CALML3, CALML4, CAPN2, CARD10, CASKIN2, CAV1, CAVIN2, CBR4, CCDC50, CCDC85A, CCDC86, CCL25, CCM2L, CCNI, CCS, CCT4, CCT5, CCT8, CD34, CD36, CD68, CD79A, CD81, CD9, CDC42EP1, CDC42SE2, CDIPT, CDO1, CDS1, CDV3, CEBPG, CFAP36, CFAP418, CFAP68, CFTR, CHCHD4, CHURC1, CLEC14A, CLEC4C, CLEC4D, CLN5, CLN6, CLSTN1, CNOT6, CNOT6L, COL1A2, COL4A3, COL4A4, COL4A5, COL6A3, COMMD7, COPZ2, CORT, CPB1, CPT1A, CRELD1, CRIP2, CSAD, CSRP2, CTBS, CTDSPL, CTSF, CXCL17, CXCL5, CXCL6, CYB561, CYB5R3, CYP4B1, CYP7B1, CYTIP, DAZAP2, DCAF1, DCTN1, DDI2, DDX17, DDX21, DDX41, DERA, DHRS3, DHRS7, DIMT1, DKC1, DNAAF9, DNAL4, DOCK6, DPEP1, DPP4, DRC8, DUSP1, DUSP5, DYNLT3, E2F6, EBNA1BP2, ECHS1, ECM1, EDNRB, EEF2K, EFEMP2, EGLN2, EID1, EIF2S1, EIF3B, EIF3J, EIF5, ELAPOR1, ELMO3, ELOVL5, EMC6, EML3, EMP2, ENDOD1, ENPEP, ENPP2, EPB41L4B, EPHB4, ERBB2, ERGIC3, ERICH6, ETFB, ETFRF1, ETV1, EXOC2, EXOSC9, F2R, FAH, FAM3C, FARSB, FASN, FASTK, FASTKD2, FBLN5, FBXL20, FBXO31, FBXO38, FBXO8, FBXW5, FCGR2C, FGFR3, FHOD3, FICD, FKBP7, FLT3LG, FLYWCH1, FOXN2, FPGS, FRMD6, FTSJ3, FUCA1, FXYD1, FXYD6, FYCO1, GABRB3, GALT, GATD3, GCA, GDE1, GET4, GFER, GJA1, GLI4, GLO1, GLOD4, GNB3, GNE, GNG12, GNL3, GOLGA5, GOLGB1, GPR155, GPR65, GPT, GPT2, GRB7, GRM3, GRWD1, GSTA1, GSTA2, GSTA3, GSTA4, GSTM1, GSTM5, GSTT1, GSTZ1, GUCA1B, H2AC18, HACL1, HADHB, HAL, HARS2, HAUS2, HCFC1R1, HEATR1, HLCS, HMGB1, HMGCS2, HOXB5, HSD17B4, HYAL1, HYI, IARS1, ICA1, IDH3G, IER5, IFRD2, IFT46, IFTAP, IL13RA2, IL4I1, INF2, INHBA, INTS12, IPO4, IRAG1, IRF5, IRF9, ISCA2, ISCU, ISLR, ITGA8, ITGAV, ITGB5, ITM2C, JOSD2, KCNJ8, KCNK13, KDM1A, KDM6A, KLF16, KRT80, KTI12, LAIR1, LAIR2, LAMA4, LAMB1, LAMB2, LARP1B, LCLAT1, LDB2, LENG1, LEPROT, LPL, LRP10, LRPAP1, LRRC40, LRRC59, LRRC8C, LRRFIP1, LTB4R, LTBP1, LTBP4, LTV1, LY96, LYN, LYSMD2, MADCAM1, MAFF, MAG, MAGEH1, MAN2B2, MANSC1, MAPK12, MCMBP, MEOX2, MFNG, MGLL, MGST2, MINDY1, MIX23, MMP11, MOGAT3, MPLKIP, MRC2, MRM3, MRPL12, MRPS22, MRTO4, MS4A7, MSR1, MXRA8, MYBBP1A, MYH14, MYLK, MYO1F, MYO5B, MYRF, NABP1, NADK, NAGA, NAGLU, NARS1, NAT9, NBEA, NCBP1, NCBP2, NDEL1, NDRG4, NDUFAF3, NDUFAF4, NELFCD, NET1, NFIL3, NHERF2, NIFK, NIP7, NIPSNAP3A, NISCH, NMT2, NNT, NOC2L, NOL12, NOP16, NPNT, NPR1, NR2C2AP, NR4A1, NRBP2, NRDE2, NREP, NRTN, NTPCR, NUCLEOLIN, NUDCD3, NUDT5, OARD1, OAS2, OAS3, OAZ2, OLFML3, OPLAH, OSER1, OXR1, PABPC4, PACS1, PAK2, PAPSS1, PARD6G, PAWR, PCCA, PCDHA5, PCDHA6, PCDHB14, PCDHGB5, PCDHGB6, PCOLCE, PCYT1A, PDHB, PDHX, PDK2, PDLIM3, PDLIM4, PDZD11, PECAM1, PEG3, PEX2, PFKM, PHLPP1, PIGF, PIGP, PIK3R4, PILRB, PJA2, PKD1, PLEKHA7, PLEKHB1, PLIN4, PLK2, PLVAP, PLXDC2, PMEPA1, PMP22, PNO1, PNPLA2, POM121, POP4, POT1, PPA1, PPA2, PPP1R11, PPP1R14A, PPP1R14D, PPP1R21, PRDX3, PRKACA, PRKCA, PRMT1, PRMT3, PRPF8, PRSS23, PRUNE1, PRX, PTGR3, PTGS2, PTP4A2, PTPRB, PTPRM, PUM3, PUS1, PWP2, PYGM, QTRT1, RAB13, RAB28, RAB32, RAB4A, RABAC1, RAMP1, RAMP2, RAMP3, RAN, RASAL2, RB1, RBBP9, RDM1, RETSAT, RFFL, RIDA, RIN2, RNASEH2A, RNF123, RNF8, RNPEPL1, RPL7L1, RRAS, RRP12, RRP15, RRP8, RSPH1, RSPO1, RXYLT1, S100PBP, SAA1, SAC3D1, SAP30, SASH1, SCARA3, SCG3, SCN7A, SDAD1, SDC2, SDHA, SEC14L3, SEC14L4, SELENOM, SERPINB8, SERTAD1, SFT2D1, SFTPB, SGCE, SGPL1, SH3GLB2, SHBG, SIAH2, SLAMF8, SLC25A25, SLC25A33, SLC27A1, SLC29A1, SLC43A3, SLC50A1, SLC6A4, SLC6A8, SLC9D1, SLF1, SLTM, SMARCD3, SMIM29, SNAPIN, SNRK, SNRPD1, SNX20, SNX4, SOX18, SPARC, SPARCL1, SPART, SPON1, SPRR4, SPTBN1, SRF, SRFBP1, SRM, SRSF7, ST3GAL1, STEAP1, STIMATE, STING1, SUCLG2, SULT1A1, SULT1A2, SUN1, TAF3, TAGLN3, TARS1, TBC1D8, TBX5, TCEAL1, TCEAL8, TCIM, TECR, TFRC, THRA, TIE1, TIMM10, TIMM8A, TLR6, TM9SF1, TMC6, TMCC2, TMEFF2, TMEM100, TMEM119, TMEM134, TMEM160, TMEM176A, TMEM185A, TMEM185B, TMEM222, TMEM47, TMEM9, TNFRSF12A, TNFSF9, TNNI3, TNS2, TNXB, TPM4, TPPP3, TRIM23, TRIM69, TSEN34, TSLIG3A, TSPAN17, TSPAN3, TSPAN6, TSPAN7, TTC28, TUBGCP2, TUFT1, TUSC3, TXNDC2, TXNIP, TXNL4A, TYROBP, UBR3, UBR5, UBR7, UMPS, UNC5C, UPB1, UPK3B, URI1, USP11, USP24, USPL1, UTP11, UTP18, UTP25, VNN2, VOPP1, VWA5A, WBP1, WDR13, WDR45, WDR55, WDR74, WDR77, WIPI1, WNT2, WNT4, XPC, YBX1, YBX3, ZBTB22, ZBTB37, ZDHHC5, ZNF276, ZNF280C, ZNF423, ZNF835, ZZZ3

Column: pone.0045506.s005.csv--Gene_Symbol
Caption: **Tables S2**  Differentially expressed genes selected in one-hit model at FDR< = 0.1. (CSV)  Click here for additional data file
Genes (278): ACKR5, ACTG1, ACVR2B, ACVRL1, ADAMTS15, ADCY6, ADM, AFF4, AGRN, AKIRIN1, ALOX15, ANTKMT, ANXA1, AP4S1, APLNR, AQP9, AREG, ARG2, ARIH1, ARPC3, ATP1A2, ATP23, ATP6V0E2, AUP1, B4GALT1, BASP1, BCL10, BCL3, BCL9, BRAT1, BRIX1, BTF3, BTG1, BTG3, CAPN10, CARD19, CASP2, CBY1, CCAR2, CCN1, CD27, CD53, CD79A, CDC42EP4, CEP78, CERS4, CH25H, CHST14, CLDN7, CLEC4E, CLIC4, COL6A3, CORO2B, CREM, CXCL1, CXCL16, CXCL2, CXCL3, DEF6, DENND5A, DGKZ, DLG3, DPH1, DUS2, DUSP8, EEF1E1, EID3, EIF1, EIF2S2, EIF4EBP1, EIF5, ELAPOR1, EMC9, EPHA2, ERCC4, ERRFI1, EVA1C, F3, FAM13B, FAM3A, FAM3B, FANCB, FBLN5, FBXO25, FCER2, FCGRT, FGFBP1, FGL2, FLT4, GADD45A, GANC, GCH1, GLIPR1, GLIS2, GLRX, GNL3, GPATCH1, GPR68, GRB7, GRTP1, HACL1, HAUS1, HEATR5A, HK2, HKDC1, HOXA5, HOXB5, HOXB6, HOXD10, HPSE, HSPB8, IFT46, IL19, IL1B, IL1R2, IL6, IPO5, IRX3, ISG20, ITGAM, JMJD6, KCNE1, KCNE4, KCNN4, KCTD2, KLHL24, KMT5C, KRTAP13-1, LAD1, LARP4B, LITAF, LPAR3, LPIN2, LZTS1, MAK16, MAP3K8, MAP4K2, MCAM, MCM9, MDK, MEIS1, MEIS2, METRN, MIDEAS, MMP11, MRTO4, MT2A, MTERF2, MYC, MYD88, NCR1, NDRG1, NFE2L2, NINJ1, NOCT, NOP14, NOP58, NPC1, NR2F2, NUDT14, NUP54, NUPR1, OSGIN1, P4HA2, PACS2, PBX2, PCDH1, PCF11, PCGF2, PCOLCE, PDGFA, PHC2, PIGQ, PLAUR, PLEK, PLEKHA3, PLEKHF2, PMP22, PMVK, PNO1, POU6F1, PPIF, PPP2CA, PRMT2IP, PROKR2, PSMD8, PSTPIP1, PTPRCAP, PXDN, RAB38, RABGEF1, RAD9A, RALB, RAMP2, RASD1, RASSF7, RBAK, RBM17, RBPJL, RDH8, RFC2, RHEBL1, RHOC, RING1, RNF11, RPS2, RRAGD, RTN3, SEMA5B, SERTAD1, SETMAR, SFN, SH3BP1, SLC16A2, SLC25A33, SLC28A2, SLC39A2, SLC6A4, SMIM8, SNU13, SOX13, SOX18, SPIB, SPIDR, SPRY4, SRF, SRXN1, ST3GAL1, STAC3, STARD8, STK4, STOML1, STX11, SYPL1, TAB2, TAF9, TARS1, TFPI2, THAP3, THRA, TINAGL1, TIPARP, TJP1, TLCD4, TLR2, TMCO6, TMEM134, TMEM183A, TMEM252, TNFSF9, TOGARAM1, TOM1L1, TOP1, TRAPPC6A, TRIM2, TUBB6, TULP4, TXLNG, TXNL4A, UBE2D3, UBE2W, UGDH, UQCRFS1, VCF1, VCL, VIPAS39, VRK2, VTI1B, WAC, WDFY1, ZC3H12C, ZFP30, ZFP36, ZNF346, ZNF474, ZNF541, ZSCAN20, ZZZ3
